Paper: PMC7596956
Gene lists read by software from the paper's tables and supplementary files (Rummagene). Names were converted to human gene symbols, whatever the organism studied; row order is not kept.

Column: TBSD_0_1833760.nxml--Kinases
Genes (8): INSR, CHKA, PRKG1, PRKDC, PRRT2, CSNK2A1, SRC, EGFR
